Paper: PMC3595514
Gene lists read by software from the paper's tables and supplementary files (Rummagene). Names were converted to human gene symbols, whatever the organism studied; row order is not kept.

Column: fgene-04-00026.pdf-2-Unnamed_3; fgene-04-00026.nxml--H_sapiens
Caption: transducing the checkpoint signals generated at replication forks are highly conserved amongst eukaryotes (Table **1**)  Replication checkpoint sensors and transducersRPA70RPA32RPA14ATRATMATRIPCLASPIN–CHK2CHK1
Genes (7): ATM, ATR, ATRIP, CHEK1, CHEK2, RPA1, RPA2
